Source: Rummagene, which extracts columns of genes from supplementary tables. Genes are given as human symbols even where the study used another organism, and not in the table's order.

Genes (46): SERPINE1, GSTK1, EGFR, PPARD, IL6, CASP3, ABCB1, STAT3, UCHL1, INSR, CDK2, ICAM1, RB1, MCL1, NFKBIA, PPARA, CFLAR, VEGFA, MAPK1, ABCG2, GUCA2A, HIF1A, CTNNB1, IL10, FOS, ERCC1, MAPK3, GSK3B, MMP9, SPP1, NTRK2, PGF, TGFB1, BCL2, NFKB1, BMP4, FUS, MMP3, BCL2L1, CDKN1A, ERBB2, BAX, MET, HMGB1, HMOX1, XDH
Column: aging-16-206075-s007.pdf-0-geneName

Genes (6): IL1A, HMGCR, AHR, PTN, UCP2, SOAT1
Column: aging-16-206075-s007.pdf-1-CASP9

Genes (19): MMP13, TBK1, YWHAZ, CRTC2, ADORA2A, NEDD4L, VRK1, TRPA1, PRKCE, PRKCD, UCP1, CCL26, AGTR2, UGT1A6, STAT5B, LBP, SMAD1, CETP, AQP9
Column: aging-16-206075-s007.pdf-2-BBC3

Paper: PMC11386916
